Paper: PMC11209796
Source: Rummagene, which extracts columns of genes from supplementary tables. Genes are given as human symbols even where the study used another organism, and not in the table's order.

Column: v319.xml-Table_2-Marker
Genes (15): BSG, FCER2, CD93, TNFRSF13C, PTPRC, SPN, MME, LAIR1, CD19, SDC1, CR2, CD9, CD22, CD44, CD38
